Paper: PMC7555289
Source: Rummagene, which extracts columns of genes from supplementary tables. Genes are given as human symbols even where the study used another organism, and not in the table's order.

Column: ott-13-10075.nxml--Correlated_Gene
Caption: cells, and found that SNX20 was most strongly correlated with CD8a in lung adenocarcinoma (**Table 2**)  Analyze the Relationship Between SNX Family and CD8 T Cells in Lung Adenocarcinoma (cBioPortal)SNX20SNX10SNX6SNX33SNX3SNX11SNX2SNX32SNX8SNX27SNX18SNX13SNX29SNX31SNX17SNX15SNX25SNX1SNX14SNX19SNX24SNX16SNX4SNX21SNX5SNX7
Genes (26): SNX19, SNX21, SNX17, SNX11, SNX29, SNX8, SNX14, SNX3, SNX2, SNX32, SNX31, SNX6, SNX27, SNX18, SNX20, SNX7, SNX4, SNX33, SNX1, SNX10, SNX25, SNX13, SNX24, SNX15, SNX16, SNX5
